Source: Rummagene, which extracts columns of genes from supplementary tables. Genes are given as human symbols even where the study used another organism, and not in the table's order.

Genes (97): OSTC TMEM167A NME2 TPM1 C12orf75 SERF1A PDGFRL PPA1 COL5A2 RHOC CXCL16 CRLF2 RPS2 GAPDH CXCL9 NREP PPIB TSPO COL1A2 PPIC PMEPA1 BGN STAT1 S100A6 CALM1 COL1A1 LGALS1 RUNX1 ARF5 TAGLN PLAC8 IGFBP5 RPSA2 TIMP1 ARF4 PFN1 LTBP2 PLAT CXCL14 BST2 ECSCR ACTA2 B2M PSMB10 SPARC FN1 ODC1 IFI30 SFRP1 TXN COL3A1 REEP5 HLA-E MGP RPL15 ARPC1B VCAN FXYD6 SLC39A14 SSR2 VMP1 GEM SERPINH1 TPM2 FSTL1 C1QTNF6 CTSC KDELR3 SLC25A5 TCEAL9 SSR4 FKBP11 FBN1 COL5A1 CHL1 MFAP2 SMIM41 CSTB CTSK PSMB8 CCL7 ZBP1 CXCL10 ELN TUBB2A MYL6 ACTN1 RPSA EEF1B2 TNC PLTP CCL1 CD63 PSMB9 RPL29 ISG15 IGF1
Column: 41590_2026_2607_MOESM3_ESM.xlsx-Supplementary_Table_2-Gene_list_for_imCAF_gene_score

Paper: PMC13506330
